Paper: PMC8046773
Gene lists read by software from the paper's tables and supplementary files (Rummagene). Names were converted to human gene symbols, whatever the organism studied; row order is not kept.

Column: 41408_2021_Article_462.nxml--Gene
Caption: and worse MM survival compared to C allele carriers (HRallelic = 1.20; 95% CI 1.00–1.**4**)  Association between individual SNPs and MM OS, adjusted by stage (Durie-Salmon)HRaACYP2PXKTERCNAF1TERTOBFC1CTC1ZNF208ZNF676DHX35ZBTB46
Genes (11): HR ACYP2 DHX35 STN1 TERT PXK NAF1 ZNF676 CTC1 ZBTB46 ZNF208

Column: 41408_2021_462_MOESM1_ESM.docx-0-Gene; 41408_2021_462_MOESM1_ESM.docx-3-Gene
Caption: To build the teloscore we used **1**  Supplementary material
Genes (10): TERT STN1 DHX35 ACYP2 ZBTB46 CTC1 PXK ZNF208 ZNF676 NAF1
